Paper: PMC5608916
Source: Rummagene, which extracts columns of genes from supplementary tables. Genes are given as human symbols even where the study used another organism, and not in the table's order.

Column: oncsis201750x10.docx-0-miR-34a_Targets
Caption: Click here for additional data file
Genes (16): E2F3 CDK4 SNAI1 MYB MDM4 VEGFA LMTK3 HDAC1 SIRT1 HDAC7 MET PPP1R10 CD44 CDK6 MAP2K1 BCL2
